Paper: PMC6122723
Source: Rummagene, which extracts columns of genes from supplementary tables. Genes are given as human symbols even where the study used another organism, and not in the table's order.

Column: 12894_2018_391_MOESM1_ESM.docx-0-Gene
Caption: RNA was extracted using RNeasy Mini Kit (Qiagen) after incubation with Proteinase K for **1**  Table S1. RT-PCR oligonucleotide primers. Complete list of RT-PCR oligonucleotide primers used throughout this study. (DOCX 19 kb)
Genes (14): AQP5, AQP6, AQP1, AQP10, AQP12A, AQP2, AQP3, AQP9, HMBS, MIP, AQP4, AQP11, AQP7, AQP8
